Source: Rummagene, which extracts columns of genes from supplementary tables. Genes are given as human symbols even where the study used another organism, and not in the table's order.

Genes (6): CTTN ARID1A ARID1B CDKN2A TP53 MAGEA12
Column: 12885_2022_10213_MOESM1_ESM.docx-2-Protein_1; 12885_2022_10213_MOESM1_ESM.docx-2-Protein_2
Caption: The clinicopathological characteristics of the patients are described in Table **1**  Additional file 1

Paper: PMC9632077
